Paper: PMC10746608 (part 5 of 37)
Source: Rummagene, which extracts columns of genes from supplementary tables. Genes are given as human symbols even where the study used another organism, and not in the table's order.

Column: 427_2023_709_MOESM4_ESM.xlsx-KLF4_Targets_Enrichment-Unnamed_35
Caption: goal, we first performed enrichment analyses on the lists of the known targets of **4**  Supplemental data file 4. GO analyses of TFs KLF4, MITF, NR3C1, and SOX2. (XLSX 2673 kb)
Genes (211): ADCY4, AGO2, AHCY, AKT1S1, ANAPC11, ANAPC5, AP2B1, ARHGAP22, ARHGEF2, ARL4D, ARPC4, ATF3, ATG13, ATG14, ATP6V0D1, AURKB, BAG1, BAK1, BDNF, BIRC5, BMP7, CACNA1H, CARM1, CC2D1B, CCNB1, CCNE1, CCNE2, CDC34, CDC42, CDK2, CDK4, CENPP, CERS2, CHMP3, CLDN14, COL4A5, COL6A1, CPEB1, CSK, CSNK2A2, CUL3, CXCR4, CYP26A1, DBF4, DEPDC1B, DKK1, DOCK1, DVL2, DYNC1I2, E2F1, EEF1A1, EIF1AX, EPHA2, EPHA4, EPN1, EPS15, ESYT1, ETF1, EZR, FGFR3, FGFR4, FKBP1A, FKBP4, FKBP9, FNBP1, FOSL1, FOXC2, FXYD7, FZR1, GABARAP, GAPDH, GATA3, GATA6, GDNF, GTF2F1, GTF2F2, GTPBP3, H2BC11, HAND1, HBP1, HIRA, HLA-G, HNRNPH1, HSPA1B, HSPA2, INSR, IQGAP1, IRF1, ITGA5, ITPR3, JUN, JUP, KAT2A, KCTD15, KDELR3, KIF2A, KIF3B, KIT, KRAS, LEFTY2, LEMD2, LOX, MAPK9, MAPKAPK3, MEF2A, METTL3, MOV10, MRPL13, MRPL16, MYH9, MYL12A, MYO5A, NCOR1, NFKBIA, NGFR, NLRP3, NODAL, NRAS, NTF3, NTN1, NUP160, NUP50, OPTN, PABPC1, PABPN1, PARD6A, PDGFA, PFKP, PFN1, PIK3R1, PML, PNPLA2, POLR2A, POLR3H, PPM1A, PPP1CA, PPP2CA, PPP2CB, PPP2R5B, PRDX1, PRKAR1A, PRKAR1B, PRPF3, PSMC5, PSMD14, PSME4, RAF1, RANGAP1, RAP1B, RBBP4, RGS11, RHOF, RICTOR, ROCK1, ROR2, RPL12, RPL13A, RPL22, RPL27, RPL27A, RPL36A, RPP25, RPS15A, RPS25, RPS3A, RPS5, RPS8, RPSA, SAMM50, SDC4, SDCCAG8, SEH1L, SENP3, SH3GL2, SHC1, SLC1A5, SLC25A4, SLC5A6, SLC66A2, SLTM, SMAD7, SOS1, SP1, SP5, SPP1, SRSF1, SRSF10, SSNA1, STRAP, TAB3, TERT, THBS2, TLN1, TMED10, TP53, TRIB3, TUBA4A, U2AF1, UBA52, UBC, UBE2G2, UBE2N, UBQLN1, ULK1, USP13, VPS37C, WNT6, ZBTB7A, ZBTB7B, ZFP36L1, ZWINT

Column: 427_2023_709_MOESM4_ESM.xlsx-KLF4_Targets_Enrichment-Unnamed_36
Caption: goal, we first performed enrichment analyses on the lists of the known targets of **4**  Supplemental data file 4. GO analyses of TFs KLF4, MITF, NR3C1, and SOX2. (XLSX 2673 kb)
Genes (209): ABL1, ACAP3, ADCY3, ADCY7, AGPAT5, AKT1S1, ARVCF, ATF4, ATP6V0D1, AURKB, BAK1, BCAR1, BDNF, BIRC5, BMP2, BMPR1A, CANX, CARM1, CCNE1, CCNE2, CD109, CD2BP2, CDC42, CDC42EP3, CDCA5, CDH11, CDR2, CENPF, CENPQ, CHMP5, CKS2, CLDN4, COL4A2, CPSF4L, CSNK1G2, CTBP2, CTNNB1, CUL3, DDB1, DDOST, DSN1, DUSP6, DVL2, DYNC1I2, E2F1, EEF1A1, EFNB2, EIF3J, EIF4E2, EIF4H, ELMO1, EMP1, EPHA2, EPHA4, EPHB3, ETF1, EZR, FBXW2, FKBP1A, FKBP4, FOS, FOXO6, GAR1, GATA2, GTF2A1, GTF2F2, GTPBP4, H2BC3, HBP1, HDAC5, HES1, HLA-G, HSPA12A, HSPA1A, HSPA1B, IGF2BP1, IMP4, INCENP, INSR, IQGAP1, IQGAP3, IRF3, ITGA5, KAT2B, KDELR3, KIF20A, KIF2A, KIF2C, KIFC3, KMT2A, LAMTOR1, LAMTOR2, LNPEP, MAD2L2, MAN1C1, MAPK9, MARK2, MRPL13, MRPL17, MTA2, MTF2, MTHFD1, MYL12A, NCOR1, NFATC3, NHERF1, NINJ1, NOTCH1, NR4A1, NRAS, NUCLEOLIN, NUP160, NUP50, NUP88, ORC6, PABPN1, PARD3, PARD6A, PFN1, PHOX2B, PIK3R1, PIP5K1C, PKM, PKN2, PKP1, PLCB3, PMAIP1, PML, POLR2A, PPP1CA, PPP2CA, PPP2CB, PRKAA1, PRKAB1, PRKAR1A, PSEN1, PTK2B, PTPN6, RACGAP1, RAF1, RAP1B, RAPGEF1, RCC2, RHEB, RNF2, RNMT, RPA3, RPL10, RPL13A, RPL22, RPL27, RPL36A, RPS15A, RPS25, RPS28, RPS3A, RPS5, RPS8, RPS9, RPSA, SDCCAG8, SF3B1, SHC1, SKA2, SLC25A11, SLC25A13, SMYD2, SP3, SRSF3, SSR1, SYNJ2, TAB3, TCF3, TEX264, TFAP2A, TGFB1, TIAM1, TLN1, TP53, TP73, TPR, TRAF6, TUBA4A, TUBB2B, TUBGCP2, TXNIP, U2AF1, UBA52, UBB, UBC, UBE2V1, ULK1, UTP18, VAMP3, VPS37A, VPS4A, WDR77, WEE1, WNT1, WNT11, WNT3, WNT6, WNT7B, WNT8A, WT1, ZFYVE16, ZNF12, ZNF274, ZWINT

Column: 427_2023_709_MOESM4_ESM.xlsx-KLF4_Targets_Enrichment-Unnamed_37
Caption: goal, we first performed enrichment analyses on the lists of the known targets of **4**  Supplemental data file 4. GO analyses of TFs KLF4, MITF, NR3C1, and SOX2. (XLSX 2673 kb)
Genes (198): ABL1, ACIN1, ADAM17, AKT1S1, ARHGAP12, ARHGEF2, ASCL1, ATF3, ATG101, ATRIP, BAIAP2, BAK1, BIRC5, BMP4, CALM1, CALR, CCNE1, CCNE2, CD47, CDC34, CDC42, CDCA5, CDK2, CENPF, CEP63, CHST3, CLDN7, COL2A1, COL4A1, COL4A6, COL8A2, COPS7B, CSTF3, CTNNB1, DBF4, DDB1, DHH, DUSP7, DVL2, E2F1, E2F4, EEF1A1, EFNB2, EIF4H, EPHA2, EPHA4, EPS15L1, ERBB2, ETF1, FGF18, FGFR3, FN1, FTSJ3, GAPDH, GATA4, GNA13, GRPEL2, GTF2A1, GTF2A2, GTF2F1, GTF2H1, H2BC3, HSPA1A, ID2, IDI1, ILF3, INSR, IQGAP1, IRF1, ITGB3BP, ITPR3, JUN, KIF20A, KIF2A, KIT, KLC1, KLF6, KRAS, LAMTOR1, MAP2K7, MAPK6, MAPK7, MAPK9, MASP2, MEAF6, MED4, MICAL1, MIS12, MMP14, MNAT1, MOS, MRPL13, MRPL15, MRPL18, MSX1, NANOG, NCOR2, NFATC2, NOTCH1, NOTCH2, NRAS, NRBF2, NUP43, NUP50, NUP88, PABPC1, PABPN1, PAWR, PCBP1, PDE11A, PDE1A, PIK3R1, PIP5K1B, PMAIP1, PMS2, POLR2A, PORCN, PPM1B, PPP2CA, PPP2CB, PRDM14, PRKAR1B, PSMD14, PSME4, PTK2B, PYGO2, RAB5B, RAF1, RALGDS, RAPGEF6, RBBP4, RBM39, RELN, REPIN1, RGS11, RNF2, ROCK2, RPL13A, RPL15, RPL23, RPL27, RPN1, RPS15A, RPS25, RPS28, RPS29, RPSA, RRAGA, RXRA, SCO1, SDCBP, SEH1L, SEMA6A, SHC1, SIRT1, SMAD3, SMYD2, SNF8, SOD2, SOS1, SPINT1, SPP1, SRC, SRRM1, SRSF3, STAG1, TCF3, TCF4, TERT, TFDP2, THBS1, TLE1, TLN1, TNIP2, TP53, TSG101, TTC14, TUBB2A, TUBB2B, TXNIP, UBA52, UBB, UBC, UBE2V1, UBQLN1, ULK1, UNC5A, UQCRH, VAC14, VDAC3, WDFY2, WNT1, WNT11, WNT3, WNT4, WRAP53, ZFYVE16, ZWINT

Column: 427_2023_709_MOESM4_ESM.xlsx-KLF4_Targets_Enrichment-Unnamed_38
Caption: goal, we first performed enrichment analyses on the lists of the known targets of **4**  Supplemental data file 4. GO analyses of TFs KLF4, MITF, NR3C1, and SOX2. (XLSX 2673 kb)
Genes (183): ABL1, AGER, AHDC1, AKT1S1, ANAPC5, AP2B1, ATF3, ATRIP, B4GALT5, BANP, BCL3, BIRC5, CALR, CAMK2B, CANX, CCNE1, CCNE2, CCT6A, CDC16, CDC34, CDC42, CDH11, CDK1, CENPA, CENPH, CENPT, CIPC, CLDN3, COL2A1, COL4A5, COX14, CPEB1, CTNNA1, DCTN2, DDX39A, DLK1, DOCK1, DSG2, DSN1, DVL2, E2F1, E2F4, E2F5, EBNA1BP2, EEF1A1, EIF3E, EIF4E2, ELMO1, ERBB2, EZR, FKBP1A, FKBP4, FN1, FOSL1, FOXG1, FOXO3, FZD1, GATA3, GATA4, GDNF, GTF2A2, GTF2F2, H2BC13, HSPD1, IGF2, INCENP, IQGAP1, IRAK2, IRF1, IRF3, IRF5, ITGA8, KAT2A, KIF2A, KLC4, KRAS, LHB, LLGL1, LRRC59, MAD1L1, MAP2K7, MAP3K1, MAPK7, MAPK9, MAPKAPK3, MFN2, MRPL12, MYH9, NCAPH, NCOR1, NEDD8, NEUROG1, NFATC1, NFE2L2, NKX2-5, NOTCH3, NOTCH4, NPRL2, NRAS, NUP160, PABPC1, PARD3, PARD6A, PCBP1, PIK3R1, PIP5K1C, PLD2, POLR2A, POLR2D, POLR3D, PPIH, PPM1L, PPP2CA, PPP2CB, PRKAR1A, PRKAR1B, PTK2B, PUM1, RAB1A, RAB31, RAB5C, RAF1, RANGAP1, RAPGEF1, RASA2, RASGRP2, RBBP4, RNMT, RPL12, RPL15, RPL21, RPL27, RPL27A, RPN1, RPS2, RPS28, RPS29, RPS3A, RPS5, RPS9, RPSA, RRAGA, RXRA, SDC3, SEH1L, SF3A1, SF3B6, SFN, SFRP1, SH2B3, SLC1A5, SLC38A9, SOS1, SSR1, STAT6, STIP1, TCF4, TCOF1, TFAP2C, THBS3, TOMM40, TP53, TPR, TRAF6, TRIB3, TRIM13, TUBB2A, UBA52, UBC, UBE2R2, UBE2V1, VAMP3, VPS37B, WASF2, WDR77, WNT1, WNT11, WNT3, WNT4, WRAP53, XBP1, YWHAZ, ZC3HAV1

Column: 427_2023_709_MOESM4_ESM.xlsx-KLF4_Targets_Enrichment-Unnamed_39
Caption: goal, we first performed enrichment analyses on the lists of the known targets of **4**  Supplemental data file 4. GO analyses of TFs KLF4, MITF, NR3C1, and SOX2. (XLSX 2673 kb)
Genes (184): ABL1, AKT1S1, ALS2, ANLN, AP2S1, ARHGAP22, ARHGEF4, ATF3, ATF4, ATRIP, ATXN2, BAK1, BARD1, BCAR1, BCL10, CACNA1H, CCNE1, CCNE2, CDC42EP2, CDK1, CDK2, CDKN2A, CDT1, CENPH, CEP78, COL4A1, COL4A5, COX20, COX7A1, CTDP1, CTNNB1, DKK1, DNAJC19, DNAJC6, DOCK1, DSN1, DUSP6, DVL2, E2F1, E2F5, EFNB3, EPN1, ETF1, FKBP4, FOXC2, FOXO3, FXR1, FZD1, FZD5, GATA4, GBX2, GJB1, GNG12, GNMT, GRIN2A, GTF2F1, IGF2, IL6ST, INCENP, IQGAP1, IQGAP3, IRF5, ITGA5, ITGA8, ITGB3BP, KDELR3, KIF20A, KIF2A, KIF2C, KLF5, KLF9, KRAS, MAD1L1, MAP2, MAP2K7, MAP4K4, MAPK7, MAPKAPK3, MBTD1, MFN2, MRPL13, MRPL16, MVB12A, MYH9, NCAM1, NCOR1, NCOR2, NEUROD1, NOTCH1, NRAS, NTF3, NUP160, NUP50, NUP88, OPTN, PABPC1, PAK4, PCBP1, PDGFA, PFN1, PIK3R1, PLA2G1B, PLCB3, PMAIP1, POLD1, POLR1A, POLR2D, PRKAA1, PRKAR1A, PRKD3, PSME4, RACGAP1, RAF1, RAN, RANBP2, RAPGEF1, RASGRP1, RBBP5, RBM4B, REST, RHEB, RICTOR, RIPK1, ROCK1, RPL10, RPL12, RPL15, RPL18, RPL22, RPL23, RPL27, RPL27A, RPL36A, RPS15A, RPS2, RPS29, RPS3A, SEH1L, SEMA6A, SENP3, SET, SF3A2, SFN, SH2B2, SH2B3, SKI, SLC25A13, SLC38A9, SMAD2, SNAI1, SOS1, SRC, SRRM1, SRSF1, SRSF5, STXBP2, TFAP2A, TFDP2, TLN1, TMED10, TP53, TPR, TRA2B, TRAF6, TRPM7, TSG101, TUBGCP2, UBA52, UBC, UBE2N, UBE2R2, UBQLN4, UNC5A, USP13, WNT1, WNT4, WNT8A, WRAP53, XRN1, XRN2, YES1, ZCRB1, ZFPM1, ZNF655

Column: 427_2023_709_MOESM4_ESM.xlsx-KLF4_Targets_Enrichment-Unnamed_40
Caption: goal, we first performed enrichment analyses on the lists of the known targets of **4**  Supplemental data file 4. GO analyses of TFs KLF4, MITF, NR3C1, and SOX2. (XLSX 2673 kb)
Genes (189): ABL1, ADCY7, AGO3, AGPAT2, AIMP2, ALDH3A2, ALG14, AMBRA1, ANAPC11, AP2S1, ARHGAP12, ARHGEF2, ATF3, ATG101, ATG14, ATRIP, ATXN2, AURKB, BAD, BAK1, BARD1, BIRC5, CANX, CBX8, CCDC88A, CCNE1, CDC16, CDC42, CDK1, CDK2, CDKN2C, CEBPG, CENPL, CENPU, CLNS1A, CNP, CPSF1, CSK, CSNK1G2, CSNK2A2, CTBP2, CTDP1, DEAF1, DOCK1, E2F1, E2F4, E4F1, ECT2, EFNA1, EIF3I, EIF4B, EPB41L5, EPHA2, ETF1, EWSR1, FOXC1, FTL, FYN, FZD1, FZD2, GABARAP, GAK, GATA3, GATA6, GJB4, GNA11, GNG12, GPC4, HDAC5, HES1, HNRNPC, HSPA1B, HSPA9, INCENP, IRF1, ITGB3BP, JUN, JUND, JUP, KAT2B, KCTD15, LARS2, MAD1L1, MAP2K7, MAPK7, MAPKAPK3, MAPT, MCL1, MRPL10, MRPL13, MRPL15, MTMR4, MYL11, NABP1, NEUROD1, NFATC4, NOD2, NR2C2AP, NUP43, NUP50, NUP88, NXF1, PABPC1, PARD3, PARD6A, PARD6B, PAX7, PCNA, PDGFA, PDGFC, PFKFB2, PFN1, PIK3R1, PLCD3, PLK3, PLPP2, POLR1A, POLR2D, POLR2E, PPM1A, PRKAR1A, PSEN1, PSME4, PTPN6, PTPRA, RAD9A, RAF1, RAN, RANGAP1, RAP1B, RASA2, RDX, ROCK1, ROCK2, ROR2, RPL12, RPL15, RPL17, RPL18, RPL19, RPL21, RPL22L1, RPL27, RPL27A, RPL36A, RPS2, RPS26, RPS8, SDCCAG8, SEH1L, SFN, SH2B1, SH2B2, SH2B3, SHC3, SHOC2, SLC25A5, SLC38A9, SMAD2, SOS1, SP1, SPNS1, SPRY2, SPTBN1, SRC, SRSF7, SSNA1, TAB3, TBL1XR1, TFAP2B, TKFC, TLN1, TNFRSF11A, TP53, TRA2B, TRAF6, TRIB3, TSG101, TXNIP, U2AF1, UBA52, UBC, UGGT1, ULK1, UTP18, WASF2, WNT1, WNT3, ZC3HAV1

Column: 427_2023_709_MOESM4_ESM.xlsx-KLF4_Targets_Enrichment-Unnamed_41
Caption: goal, we first performed enrichment analyses on the lists of the known targets of **4**  Supplemental data file 4. GO analyses of TFs KLF4, MITF, NR3C1, and SOX2. (XLSX 2673 kb)
Genes (178): ABL1, ABL2, ADAM17, AJUBA, AKT1S1, ALG3, ANAPC11, ANAPC2, ANAPC5, ARHGEF2, ARL4C, ATF4, ATG101, ATG7, ATP6V0D1, BAK1, BANP, BARD1, BCAP31, BIRC5, BMP2, BRPF3, CAMK2D, CBL, CBX8, CCNE1, CD47, CDC16, CDK4, CDK5, CDKN2A, CDT1, CENPL, CENPT, COPS6, CSK, CSNK1G1, CTBP2, CYB5A, DIAPH3, DLL1, DVL2, DYNC1H1, DYNC1I2, E2F1, E2F5, EFNA1, EFNA3, EFNB3, EIF3J, EIF4B, ERBB2, ETF1, ETHE1, FOSL1, FOXH1, FOXO3, FOXO6, FTSJ3, FUS, FYN, FZD2, GABARAP, GATA2, GIT2, GJB3, GNA13, GRIA3, GTF2F2, H3C1, HES1, HLA-G, HNRNPC, HS3ST3A1, IDI1, INSR, IQGAP1, IRF5, IRF6, KLC4, LDLR, LHX2, LIMK1, LLGL1, MAP2, MAP4K4, MAPT, MAX, MCM2, MRPL12, MRPL17, NFATC1, NGFR, NKX2-1, NPAS2, NRBF2, NUP160, NUP43, NUP88, PDE1A, PDGFA, PIK3R1, PLA2G6, PLD2, POLR2D, POLR2E, PPP2CA, PSMD14, PSME4, PTPRN2, PXN, RAB5B, RAD9A, RAF1, RICTOR, ROCK1, ROCK2, RPA3, RPL18, RPL19, RPL22L1, RPL23, RPL27, RPL36A, RPL41, RPP25, RPS15A, RPS2, RPS20, RPS25, SARNP, SCD, SEH1L, SERPINI1, SF1, SFN, SGK1, SH2B1, SH2B2, SHC1, SHC3, SKA2, SLBP, SMAD2, SMAD3, SOS1, SPATA7, SPP1, SRGAP2, SRSF5, SRSF7, SSR1, STIP1, SUZ12, TBL1X, TERT, TFDP2, TGFB2, TLN1, TMBIM6, TP53, TPR, TRAF6, TRAM1L1, TRIB3, TSG101, UBA52, UBB, UBE2N, UBE2V1, UNC5A, UQCRH, VDAC3, VPS4B, WNT3, WNT4, XRN1, ZIC5

Column: 427_2023_709_MOESM4_ESM.xlsx-KLF4_Targets_Enrichment-Unnamed_42
Caption: goal, we first performed enrichment analyses on the lists of the known targets of **4**  Supplemental data file 4. GO analyses of TFs KLF4, MITF, NR3C1, and SOX2. (XLSX 2673 kb)
Genes (171): ABI1, ABL1, ABLIM2, AKT1S1, ANAPC11, ANAPC13, ARHGAP22, ASNS, ATF3, ATG5, ATG7, ATP6V0D1, BAD, BAK1, BARD1, BCAR1, BCAT1, BIRC5, BMAL1, CALM1, CALM3, CBX5, CBX8, CDK2, CDKN2A, CENPT, CLNS1A, COPS5, CPSF3, CSNK1G2, DSN1, E2F1, E2F4, EBNA1BP2, EGR3, EIF2B5, EIF4B, EPS15, EXOSC7, FLII, FYN, FZD1, FZD2, FZD5, G6PC3, GATA4, GDNF, GJB5, GRSF1, H3C1, HAS2, HES1, HNRNPA1, HSPA1A, HSPA8, IL17RC, IL6ST, IRAK2, JUN, KAT2A, KIF2C, KIFC3, KLC1, KLC4, KRAS, LEF1, LHX1, LRP6, MAD1L1, MAP2K7, MRPL13, MRPL15, MTMR4, MTX1, MVB12A, NCAPH2, NECTIN3, NKX2-5, NOTCH4, NPAS2, NQO1, NR2F2, NR4A1, NUCLEOLIN, NUP43, NUP50, OTX2, PABPN1, PARD6A, PDGFA, PFKP, PIK3R1, PIP5K1C, PLD2, PLEC, PLK3, PNPLA3, POLR1A, POLR2E, PPM1G, PPP2CA, PPP2CB, PSMD14, PSME4, PTP4A1, RAB35, RAB5C, RAF1, RALGDS, RANBP2, RASSF7, RBM22, RBMX, RCC2, RICTOR, RNASEH2B, RNMT, ROCK1, ROCK2, RPA1, RPL10, RPL18, RPL19, RPL22, RPL22L1, RPL27, RPL41, RPRM, RPS15A, RPS20, RPS28, RPS5, RPS8, RPSA, SAP18, SDC4, SDCBP, SEC11A, SEH1L, SFRP1, SH2B1, SH2B2, SHC1, SKA2, SLC25A4, SLC5A1, SMAD2, SOS1, SPP1, SRC, SRGAP1, SSBP1, ST13, TBL1XR1, TBX6, TFAP2A, TP53, TP73, TPR, TSPAN4, UBA52, UBB, UBE2N, UBE2O, UBQLN4, ULK2, VPS4A, WNT1, WNT7B, ZFYVE16, ZNF274

Column: 427_2023_709_MOESM4_ESM.xlsx-KLF4_Targets_Enrichment-Unnamed_43
Caption: goal, we first performed enrichment analyses on the lists of the known targets of **4**  Supplemental data file 4. GO analyses of TFs KLF4, MITF, NR3C1, and SOX2. (XLSX 2673 kb)
Genes (165): ABL1, ADSS2, AGO1, ALDH7A1, ANAPC5, AP2S1, ASAP3, ATG101, ATG5, BAD, BCS1L, BMP7, CABLES2, CALM1, CALM3, CBLL1, CBX5, CCNB1, CDC42, CDC42SE2, CDC7, CDK1, CDKN2A, CENPP, CENPU, CHMP3, CIART, CLK4, COL4A6, CSK, CSNK1G1, CSNK2A2, CXCR4, DCTN2, DLL4, DNAJC6, DOCK1, E2F4, E2F5, EBF1, EFNA3, EIF2B5, EIF2S2, EIF4E2, FANCI, FN1, FOXC1, FOXO3, FYTTD1, G3BP1, GAPDH, GATA6, GPRC5A, HNRNPA1, HSPA1B, HSPA8, HYOU1, ID3, IL6ST, IQGAP1, IRF6, ITGB3BP, ITPR3, JUN, KIF2C, LAMA1, LDHB, LIMK1, LLGL1, LMAN2L, LPAR6, MAD1L1, MAP2K7, MAP3K1, MBTPS1, MEAF6, MEF2D, MGST3, MRPL10, MRPL12, MRPL13, MRPL18, NCOR1, NDE1, NECTIN2, NIP7, NMT2, NOTCH4, NRAS, NUP160, NUP88, NXF1, OPTN, PARD6A, PHC1, PLA2G6, PLBD1, PLCB3, PLCD1, PLD3, PMP22, POLR2A, POLR2E, POLR2I, POU2F2, PPP2CA, PRDX2, PRODH, PSME4, PXN, RACGAP1, RAF1, RANBP2, RAP1B, RCC2, RMND5B, RNMT, RPA3, RPL12, RPL19, RPL22L1, RPL23, RPL41, RPS15A, RPS20, RPS26, RPS29, SDC4, SEH1L, SH2B1, SH2B3, SHC1, SLC35E1, SMAD2, SMAD3, SOD2, SOS1, SRC, SRGAP2, STAT2, STAT6, STIP1, TAF10, TFAP2A, TGFB1, TGFB2, TKFC, TPPP, TSG101, UBA52, UBC, UBE2O, UGGT1, ULK1, VGF, WNT1, WNT3, WNT4, WNT6, WNT7B, XRN2, YKT6, YWHAZ, ZNF143, ZNF260

Column: 427_2023_709_MOESM4_ESM.xlsx-KLF4_Targets_Enrichment-Unnamed_44
Caption: goal, we first performed enrichment analyses on the lists of the known targets of **4**  Supplemental data file 4. GO analyses of TFs KLF4, MITF, NR3C1, and SOX2. (XLSX 2673 kb)
Genes (172): ABL2, ABLIM3, ADAMTS18, AGO2, AGPAT2, AHCTF1, ANAPC11, ANAPC5, AP2B1, APH1A, ATF4, BAD, BCAP31, BDNF, BIRC6, BMP4, BPTF, CABLES2, CALM1, CALR, CAMK2B, CD2BP2, CDC7, CDK2, CDKN2C, CDT1, CENPP, CENPQ, CENPU, CHMP7, COPS8, CPEB2, CSNK1A1, CSPG4, CST3, CTBP2, CTNNB1, CXCR4, CYTH3, DCUN1D3, DDOST, DOCK1, DYNC1H1, DYNC1I2, E2F1, EGR1, EHD1, EIF2AK2, EIF2S1, EIF2S2, EIF3E, EPHX2, FAR1, FBXW2, FKBP4, FN1, FOSL1, FOXG1, FYN, FZD1, FZD2, G6PC3, GATA3, GATA4, GDF15, GRIN2A, H3C1, HIPK1, HTT, ID2, INSIG1, IRAK2, ITGB3BP, JUN, KIF20A, KIF3B, KRAS, KRT8, LAMA1, LDLR, LMAN2L, LSM2, MAD1L1, MAP2K7, MAPK7, MAPK9, MRPL13, MSN, NECTIN1, NEURL1, NFATC3, NGFR, NOP56, NPRL2, NRBF2, NUP160, NUP43, NUP88, PABPN1, PAK4, PCGF3, PCNA, PDGFA, PDXK, PHOX2B, PIK3R1, PLD2, PLEC, PLK3, POLA2, POLR2A, POLR2D, POLR2I, PPP2CB, PSMD14, PTMA, PXN, RAB31, RANBP2, RBM22, RHEB, RMND5A, RNASEH2A, RNF2, RPL12, RPL15, RPL22, RPL27, RPL27A, RPL36A, RPL41, RPN1, RPS15A, RPS20, RPS23, RPS25, RPS5, SCFD1, SDC3, SEH1L, SF3B1, SH2B2, SH3BP1, SHC3, SLBP, SLC38A9, SMAD3, SNAI1, SOS1, SPTBN1, SRC, SRGAP1, SUZ12, TCEA1, TFDP2, TGFB1, TGFB2, TP53, TPR, TRIM13, TUBGCP2, UBA52, UBB, UBC, UVRAG, VPS4B, WASF2, WNT3, WNT4, WNT6, XBP1, ZWINT

Column: 427_2023_709_MOESM4_ESM.xlsx-KLF4_Targets_Enrichment-Unnamed_45
Caption: goal, we first performed enrichment analyses on the lists of the known targets of **4**  Supplemental data file 4. GO analyses of TFs KLF4, MITF, NR3C1, and SOX2. (XLSX 2673 kb)
Genes (172): ABL1, ABL2, ADRB1, AHI1, ANAPC2, AP2S1, ATF3, ATF4, ATXN2, BAD, BIRC6, BMP4, BRIP1, CALM1, CALM3, CBX4, CD2BP2, CD47, CDCA5, CDK1, CDK4, CDKN1B, CDKN2C, CENPF, CENPP, CENPQ, CHMP5, CHMP7, CHST10, CSNK2A2, CSTF3, CTNNB1, CTR9, CXCR4, DDX5, DHH, DNPEP, DSN1, DYNC1H1, EGR1, EGR3, EHD1, EIF2S1, EIF2S2, EIF4B, FARP1, FGFR4, FXR1, FZD1, FZD2, FZD5, G3BP1, GATA3, GNA13, GNG12, GSTM1, GSTT2, HAUS8, HLA-DQB1, HSPA1A, HSPA1B, HSPA1L, HSPA4L, HSPA8, HTRA1, IDH1, IGSF3, INHBB, IQGAP3, IRF3, ITGB3BP, JUN, JUND, LLGL1, LPAR6, MAD1L1, MAP3K1, MAPK6, MAPK9, MAPT, MAX, MED9, MRPL10, MVB12A, MYL12A, NEURL1, NFAT5, NFATC3, NFYB, NKX2-2, NR4A1, NUP160, NUP43, PA2G4, PABPC1, PARD3, PDE1A, PGS1, PIK3R1, PIP5K1C, PLD3, PNRC2, POLR2A, POLR2D, POLR2E, POU4F1, PPP2CA, PRKAA1, PRPH, PSAP, PSMC5, PSMD14, PTK2B, RACGAP1, RAF1, RAPGEF1, RNASEH2A, ROCK1, ROCK2, ROR2, RPL15, RPL22L1, RPL27, RPL36A, RPP25, RPS2, RPS23, RPS25, RPS28, RPSA, SDC4, SEH1L, SF3B1, SH2B1, SHC3, SIAH1, SKAP2, SLC5A1, SLC5A5, SMAD2, SMAD3, SMNDC1, SPTBN1, SRPK1, SSR1, STXBP3, SUZ12, TAF10, TAF6, TBX1, TFAP2B, TGFB1, TGFB2, TP53, TPR, TRIB3, TRIP12, TUBA4A, UBA52, UBB, UBC, UBE2C, VAMP4, VGF, VPS4A, WEE1, WNT1, WNT11, WNT3, WNT4, ZNF263, ZWINT

Column: 427_2023_709_MOESM4_ESM.xlsx-KLF4_Targets_Enrichment-Unnamed_46
Caption: goal, we first performed enrichment analyses on the lists of the known targets of **4**  Supplemental data file 4. GO analyses of TFs KLF4, MITF, NR3C1, and SOX2. (XLSX 2673 kb)
Genes (159): ABL1, ADCY4, ADRB2, AIMP2, ANAPC2, ARF4, BAD, BAG4, BAIAP2, BNIP3, CALM1, CAMK2B, CAMK2D, CASP8AP2, CBX5, CDC42, CDK1, CDK4, CDK5, CDKN2A, CDKN2C, CENPH, CENPQ, CHCHD10, CHMP7, CLK1, CLTC, COL5A1, CRABP1, CSK, CTR9, CXCR4, CYP27B1, DLL1, E2F5, ECT2, EEF1A1, EGR1, EIF2B5, EIF2S1, EIF4E2, ELOB, FN1, FZD1, FZD5, GATA2, GINS3, GIT2, GJB1, GNB2, GTF2H1, HNF1B, HSPA1A, HUWE1, ID3, IL6ST, INSIG1, IQGAP1, IRF9, ITGA8, JUN, JUND, JUP, KLF4, KRAS, LAP3, MAD1L1, MAFB, MAPK7, MBTPS1, MFN2, MNAT1, MRPL13, MTERF3, MYL12A, NFATC2, NFKBIA, NFYC, NGFR, NHERF1, NKX6-1, NOL9, NPR3, NUP160, NUP50, NUP88, PAICS, PAK6, PCBP1, PHC1, PIK3R1, PLD2, PLEC, PML, POLA2, POLR2A, POLR2E, POLR2I, PPP2CB, PRDX2, PRDX5, PRKAR1A, PROKR2, PSMD14, PXN, RAB5B, RALB, RANBP2, RBBP4, RCC2, RHEB, RICTOR, ROCK1, ROCK2, RPL22, RPN1, RPS15A, RPS2, RPS20, RPS25, RPS28, RPS29, SAE1, SDC3, SEH1L, SHC1, SHC3, SLIT2, SMAD3, SMNDC1, SORT1, SOS1, SRC, SRSF10, SSNA1, SSR1, STK38, STK40, SURF1, SYVN1, TCF4, TFAP2B, TGFB1, TMEM126B, TP53, TPR, TRIP12, TUBGCP2, UBA52, UBB, UBC, UBE2C, UNC5D, VASP, VIM, VPS11, WEE1, WNT4, XBP1

Column: 427_2023_709_MOESM4_ESM.xlsx-KLF4_Targets_Enrichment-Unnamed_47
Caption: goal, we first performed enrichment analyses on the lists of the known targets of **4**  Supplemental data file 4. GO analyses of TFs KLF4, MITF, NR3C1, and SOX2. (XLSX 2673 kb)
Genes (160): AANAT, ABL2, ACVR2B, ADAMTS18, ADPRM, AGPAT4, ANAPC11, ANAPC2, AP2B1, ARID3A, ARPC4, ARTN, ATF3, ATF4, ATG101, ATP10D, BRPF3, C2CD5, CACNB1, CAMK2D, CASP8AP2, CBL, CDC42, CDC7, CDK1, CDK2, CDK4, CDK5, CDKN2A, CDR2, CRB3, CSNK1A1, CTBP2, DIABLO, EHD1, EIF1, EIF2AK2, EIF2S1, EIF5, ERBB2, FAF2, FGFR3, FUS, FYN, FZD1, FZD2, FZD5, GADD45G, GATA4, GDNF, GIT2, GLB1, GRN, GTF2H5, H4C12, HNRNPL, HSPA8, INSR, ITGB3BP, JUN, JUP, KLC1, LAMA1, LHB, LHX2, MAD1L1, MAP3K1, MAPK6, MAPK9, MAX, MBTD1, MIS12, MOS, MRPL13, NDE1, NFATC3, NFKBIA, NIP7, NLRP3, NPC2, NR2F1, NUAK1, NUP160, NUP88, OCLN, PABPN1, PDGFA, PEX12, PIK3R1, PKN3, PLA2G6, PML, POLA2, POLR2D, POLR2I, PORCN, POU4F2, PPARA, PPIA, PPP2CA, PSEN2, PXN, RAB5A, RAB5C, RALB, RALGDS, RANBP2, RASGRP2, RHEB, RICTOR, RPL15, RPL18, RPL22L1, RPL27A, RPL41, RPN1, RPS15A, RPS23, RPS25, RPS28, RPS29, RPSA, SAE1, SET, SF1, SF3A1, SF3B3, SGK1, SGPL1, SIAH2, SLBP, SLC38A9, SMAD3, SOS1, SPC25, SPCS2, SPRY2, SRC, SRGAP2, SRSF10, STAT2, STXBP3, TACSTD2, TFAP2C, TGFB1, TGFB2, TP53, TPR, TRA2B, TRAF6, UBA52, UBB, UBC, UNC5D, VAC14, VPS11, WNT1, XBP1, XRN2, YES1

Column: 427_2023_709_MOESM4_ESM.xlsx-KLF4_Targets_Enrichment-Unnamed_48
Caption: goal, we first performed enrichment analyses on the lists of the known targets of **4**  Supplemental data file 4. GO analyses of TFs KLF4, MITF, NR3C1, and SOX2. (XLSX 2673 kb)
Genes (159): ABL1, ADCY4, ALYREF, ANAPC11, ANAPC2, ARHGAP1, ATF4, ATG7, BAD, BARD1, BCL2L11, BDNF, BMPR1A, CALM3, CANX, CAPZA2, CBX2, CDC16, CDC7, CDK4, CDK5, CENPA, CENPL, CEP78, CHMP2A, CNOT10, DCUN1D2, DIAPH3, E2F1, EIF2AK2, EIF3I, EIF4H, EXOSC7, FGF18, FGFR3, FOSL1, FOSL2, FOXO6, FUS, FZD2, FZD5, GATA3, GATAD2A, GDI1, GFER, GNA11, GNA13, GNB2, GTF2A1, HIPK2, HSPA1L, HSPA8, IQGAP3, ITGB3BP, JUN, JUP, KIF26B, KLC1, KRAS, LEFTY2, LHB, LHX1, MAD1L1, MAP3K1, MED4, MEF2D, MYO9B, NBR1, NEUROG1, NFATC1, NFATC2, NFATC3, NHERF1, NLRP3, NOP58, NTN1, NUDT21, NUP43, NUP88, PDGFA, PGS1, PICALM, PIK3R1, PLD2, PMVK, POLA2, POLDIP3, POLR2A, POLR2E, POU4F1, PPIH, PPIL1, PPP2CA, PPP2CB, PRDX1, PRDX3, PRKAA1, PRKX, PSMC5, PSMD14, PXN, RALGDS, RASGRP1, RASGRP2, RBBP4, RDX, ROCK1, ROCK2, RPA3, RPL12, RPL19, RPL27, RPL27A, RPS15A, RPS2, RPS23, RPS28, RPS29, SF3A2, SHC1, SHC3, SIAH2, SLBP, SLIT2, SMAD3, SMAD7, SOS1, SPC25, SRGAP1, SRGAP2, TADA3, TAF10, TBX3, TFAP2A, TFAP2C, TIAM1, TLX2, TP53, TPR, TSG101, TUBA3C, TWF2, TXN, TXNRD2, UBA52, UBB, UBC, UBE2G1, UNC5D, VMP1, VPS26A, WNT1, WNT7B, XBP1, YES1, ZNF143, ZNF274, ZNF707, ZWINT

Column: 427_2023_709_MOESM4_ESM.xlsx-KLF4_Targets_Enrichment-Unnamed_49
Caption: goal, we first performed enrichment analyses on the lists of the known targets of **4**  Supplemental data file 4. GO analyses of TFs KLF4, MITF, NR3C1, and SOX2. (XLSX 2673 kb)
Genes (152): ABI2, ABL1, ADCY3, ADRB2, ALYREF, ANAPC2, AP2B1, ARHGAP27, ARPC4, ATG5, B3GALNT2, BAD, BAIAP2, BDNF, BMP4, CALM1, CBX5, CC2D1B, CDC42, CDC7, CDK2, CDK4, CDKN2C, CENPF, CENPP, CENPT, CEP78, CHCHD10, CHMP2A, CHST11, CLTC, COL4A2, CPSF1, CSNK1A1, CSTF3, DKK1, DVL2, DYNC1H1, DYNC1I2, E2F1, ECT2, EIF3I, EIF3J, EIF5, EPB41L5, EPS15, EXOSC5, FBLN1, FGFR4, FKBP9, FOXO6, FZD5, GABARAP, GADD45G, GATA2, GATA3, GDF3, GFUS, HACD1, HDAC5, HIPK2, HMGA1, HSPA2, IGF2, ITGB1, ITPR3, KLHL22, KRAS, LHX1, LRRC1, MAFK, MAP3K1, MAPK9, MASP2, MAX, MOV10, MRPL13, MYL12A, NCAPH, NEK8, NFATC1, NFATC2, NMT2, NOP2, NOP58, NPM1, NRAS, NUP160, NUP88, PABPN1, PEX13, PHF5A, PIK3R1, PLA2G1B, PLD2, PML, POLR2A, POLR2D, POLR2I, POU2F1, POU2F2, POU3F2, PPIL1, PRDX2, PRKX, PSAP, PSMC5, PSMD14, PTCH2, RAN, RASGRP1, REST, RHEB, RIPK1, ROCK2, RPL18, RPL27A, RPL41, RPS23, SEH1L, SET, SF3A1, SGPL1, SHC1, SIAH1, SKA2, SKI, SORT1, SPC25, SPRY1, SPTBN1, SRC, SRGAP1, SRGAP2, SSR1, SYVN1, THBS2, TMBIM6, TOMM40, TP73, TPR, UBB, UBC, UBE2C, VAMP3, VPS11, WASF2, WEE1, WNT3, WNT7B, ZNF219, ZNF704

Column: 427_2023_709_MOESM4_ESM.xlsx-KLF4_Targets_Enrichment-Unnamed_50
Caption: goal, we first performed enrichment analyses on the lists of the known targets of **4**  Supplemental data file 4. GO analyses of TFs KLF4, MITF, NR3C1, and SOX2. (XLSX 2673 kb)
Genes (150): ADD1, AKAP12, ANAPC11, AP2S1, ARSI, ASNS, ATG2A, AURKB, BAD, BAIAP2, BBS1, BCAR1, BCL10, BMP8A, CACNB1, CALM1, CAPZA2, CBX5, CDC42, CDC42BPB, CDK1, CDK2, CDK4, CDK5, CDKN1C, CDKN2A, CENPH, CENPQ, CHSY1, CLTB, CNOT7, CPSF6, CRHR1, CSNK1A1, CTNNB1, CYP26A1, DOK4, DYNC1H1, DYNC1I2, EHD1, EIF2AK2, EIF2S1, EIF2S2, EIF3I, EIF3J, ERBB2, EXOSC10, EZR, FGF18, FGFR3, FKBP2, FMNL1, FN1, FUS, FZD5, GATA2, GLG1, GSK3B, GTF2H1, HIPK1, HMGA2, HNRNPA2B1, HSPA8, IQGAP1, ITPR3, JUN, KLC4, KLF6, KRAS, LEFTY2, LTBP2, MAD2L2, MEIS1, MIS12, NCAPH2, NDE1, NFATC1, NFATC3, NFKBIA, NKX2-1, NLRP3, NPM1, NR2F6, NR4A1, NRBF2, NUP160, NUP43, NUP88, ORC5, PARD6B, PDE1A, PDGFC, PHOX2B, PIK3R1, POLR2A, POLR2D, POLR2E, POU4F2, PPP2CB, PRDX1, PRDX5, PSAP, PXN, RAB5A, RANBP2, RNMT, ROCK2, RPL15, RPL17, RPL18, RPL36A, RPL41, RPS15A, RPS20, RPS25, RPS29, RUNX1, SEH1L, SET, SF3A1, SF3B6, SMAD2, SNAI1, SPRY2, SPTBN1, SRC, SRGAP1, SSB, STOML1, TCEA1, TGFB1, THBS1, THBS2, TPR, TSHZ1, TUBGCP2, UBA52, UBE2G2, UBE2N, UBE2V1, UVRAG, VAC14, VAPA, VPS4B, WEE1, WNT4, WNT6, WNT7B, YKT6, ZIC5

Column: 427_2023_709_MOESM4_ESM.xlsx-KLF4_Targets_Enrichment-Unnamed_51
Caption: goal, we first performed enrichment analyses on the lists of the known targets of **4**  Supplemental data file 4. GO analyses of TFs KLF4, MITF, NR3C1, and SOX2. (XLSX 2673 kb)
Genes (148): ABI1, ADCY4, ADCY7, AGO3, ALYREF, ANP32A, ARHGAP26, ARPC4, ARSI, ARTN, ASCL1, ATG2A, ATG7, AURKB, BCL2L11, BMP4, BMP7, BMP8B, BRIP1, BRPF3, CBX5, CDC16, CDCA5, CDK1, CDK4, CDKN1A, CDKN2A, CENPU, CHST12, COL4A1, COPS5, CPSF1, CPSF6, CSNK1A1, CTNNB1, DIAPH3, DSN1, DYNC1H1, EGR1, EIF2S1, EIF2S2, EIF3E, EIF3J, FBXL18, FGF12, FGF18, FGFR4, FOXO3, FZD1, GADD45G, GDNF, GNA13, GTF2A2, GTF2H5, H4C1, HIPK3, HIVEP3, HNRNPD, HS3ST3A1, ICMT, INPP5K, JUN, JUND, KRAS, LAMTOR2, LEF1, MAFK, MAN1B1, MAP2K7, MAX, MLLT10, MNAT1, MOV10, MTMR4, MYL12A, MYO5A, NDE1, NFATC2, NFATC4, NKX2-2, NOL9, NOXO1, NUP88, PAK4, PAK6, PARD6A, PARD6B, PARP16, PDGFA, PHC1, PIK3R1, PIP5K1B, PKN2, PMP22, POLR2E, PRDX2, PRKAG1, PSEN1, PSMD14, PTK2B, PXMP2, RAP1B, RCC2, REST, RIPK1, RPA3, RPL15, RPL17, RPL19, RPL22L1, RPL27A, RPN1, RPS15A, RPS2, RPS20, RPS28, SCFD1, SDC4, SEH1L, SF3A2, SHC1, SKA2, SLC1A4, SORT1, SP1, SPC25, SPTBN1, SRRT, STAG1, STXBP2, THBS1, TIAM1, TLN1, TOMM7, TP73, TPR, TUBA1B, U2AF1, UBAP1, UBB, UBC, UBE2G1, UVRAG, VPS11, VPS4A, WNT3, WNT4, WNT7B

Column: 427_2023_709_MOESM4_ESM.xlsx-KLF4_Targets_Enrichment-Unnamed_52
Caption: goal, we first performed enrichment analyses on the lists of the known targets of **4**  Supplemental data file 4. GO analyses of TFs KLF4, MITF, NR3C1, and SOX2. (XLSX 2673 kb)
Genes (138): ADAMTS18, AGO3, AHCTF1, ANAPC11, ANP32A, APOE, ARHGAP26, ASAP3, ATG7, ATRIP, BAIAP2, BCAR1, BCL10, BMP7, CACNA1A, CARM1, CBX3, CBX4, CCNB1, CDC16, CDCA5, CDK4, CDK5, CDKN1B, CENPH, CENPL, CHMP2A, COL4A2, COX17, CPSF1, CPSF3, CSTF3, CTNNB1, CYB5R1, DYNC1H1, EIF2S1, EIF3E, EIF3I, ELOB, ERI1, FARP2, FBXL18, FGFR3, FGFR4, FN1, FOXO3, FYN, GADD45G, GPC1, GRHL2, GRIN2A, GRK4, GRSF1, H4C8, HNRNPC, HSPA2, ID2, INPP5K, IQGAP1, IQGAP3, ITGB1, JUP, KRAS, LAMTOR1, LAMTOR2, MAP3K1, MRPL13, MSN, MYL12A, NCAPH, NDRG1, NEK7, NFKBIA, NGFR, NRAS, NSFL1C, NUP43, NUP88, PAK4, PARD6A, PARP14, PHC1, PIK3R1, PIP5K1B, POLR2D, PPP2CA, PRCC, PRDX1, PRKX, PSEN2, PSMC5, PSMD14, PSME4, RAB5A, RACGAP1, RANBP2, RAP1B, RETSAT, RICTOR, RPA3, RPL18, RPL19, RPL41, RPS2, RPS20, RPS23, RPS26, SF3A2, SGK1, SHC1, SIAH1, SKA2, SMAD2, SNUPN, SP1, SQLE, SRC, STAB2, TAF6, TCF3, TERT, TFAP2B, TGFB2, THBS3, TLX3, TOMM7, TP73, TUBB4B, TXNRD2, UBA52, UBB, UBE2N, VASP, WEE1, WNT1, WNT7B, WNT8A, XPO1

Column: 427_2023_709_MOESM4_ESM.xlsx-KLF4_Targets_Enrichment-Unnamed_53
Caption: goal, we first performed enrichment analyses on the lists of the known targets of **4**  Supplemental data file 4. GO analyses of TFs KLF4, MITF, NR3C1, and SOX2. (XLSX 2673 kb)
Genes (143): ABCA3, ACO2, ACP3, ADCY3, ADCY7, AGO1, ALYREF, AP2A1, AP2B1, AP2S1, APH1A, ARHGAP28, ARTN, BAK1, BARD1, BMP2, BRIP1, C1QBP, CALM1, CALM3, CBX4, CDCA5, CDK1, CDK11B, CDK2, CDK4, CDKN1B, CDKN2A, CENPL, CENPP, CHMP7, CHST10, CLASRP, COL4A5, COX7B, CPSF1, CSK, CUL3, CXCR4, DEF6, DNAJA2, DOK4, EIF1, EIF3E, EIF3J, EXOSC7, FARP1, FGFR3, FUS, GDNF, GIGYF2, GRIA3, GRK6, GSK3B, H4C9, HNRNPA1, HOXB4, HSPA1B, ID3, IRAK2, ITGB1, JUN, JUND, KIF3B, KLC1, KLC4, KRAS, L1CAM, LAMTOR1, LHX2, LHX5, LRPPRC, LSM2, MAPK9, MIS12, MNAT1, MRPL13, MSRA, MTERF3, MTMR4, NFATC1, NFATC3, NFATC4, NMT2, NOP2, NPRL2, NR4A1, NRBF2, NTNG2, NUP160, NUP43, NUP88, OGT, ORC5, ORC6, PDGFC, PES1, PIK3R1, PIP5K1B, PIP5K1C, POLR2E, POLR2I, PPP2CA, PRKX, PXN, RAB5A, RAP1B, RPL17, RPL22L1, RPL41, RPN1, RPS23, RPS25, RPS26, SKA2, SLC38A9, SMAD2, SMAD7, SP1, SPTBN1, SRPK1, SRSF1, SSR1, STIP1, SUZ12, TBX1, TFAP2C, THBS2, THBS3, TPR, TRADD, TSHZ1, TSPAN15, TUBA3C, TUBB4B, TXNRD1, UAP1, UBC, UBE2C, UBE2G2, UCK2, UVRAG, ZWINT
